Paper: PMC9372073
Gene lists read by software from the paper's tables and supplementary files (Rummagene). Names were converted to human gene symbols, whatever the organism studied; row order is not kept.

Column: 41598_2022_17814_MOESM2_ESM.docx-0-Gene
Caption: was − 0.243, indicating more A than T, and more C than G (Table **S2**)  Supplementary Information 2
Genes (11): MT-ATP6, MT-ATP8, MT-CO1, MT-CO2, MT-CO3, MT-ND1, MT-ND2, MT-ND3, MT-ND4, MT-ND4L, MT-ND6
